Paper: PMC7712261
Gene lists read by software from the paper's tables and supplementary files (Rummagene). Names were converted to human gene symbols, whatever the organism studied; row order is not kept.

Column: jpm-10-00261.nxml--Primary_Antibodies
Caption: and CD271, while APC-conjugated antibodies were SUSD2, CD45, CD44 and CD90, as detailed in **Table 1**  Antibodies usedAntigenCD73CD105CD146CD140bCD34CD31CD271SUSD2CD45CD44CD90PE rat anti-mouse IgG1FITC rat anti-mouse IgG2a
Genes (9): CD34, CD44, MCAM, NGFR, NT5E, PECAM1, PTPRC, SUSD2, THY1
